Gene lists read by software from the paper's tables and supplementary files (Rummagene). Names were converted to human gene symbols, whatever the organism studied; row order is not kept.

Genes (8): C12orf57 C2 C3 C4A C5 C6 C7 C9
Column: ECE3-6-5635.nxml--Unnamed_0
Caption: The association between chlorotypes and mitotypes for the 52**1**  Association between chloroplastic (rbcL) and mitochondrial (cox1) sequences in Polysiphonia morrowii from the North Pacific, North Atlantic, and South AtlanticM1C1C2C3C4C5C6C7C8C9C10

Paper: PMC4983580
